Paper: PMC7758253
Source: Rummagene, which extracts columns of genes from supplementary tables. Genes are given as human symbols even where the study used another organism, and not in the table's order.

Column: fcimb-10-594063.nxml--Cytokine_chemokine; fcimb-10-594063.nxml--Cytokine; fcimb-10-594063.nxml--Unnamed_0
Caption: significantly inversely correlated to bacterial numbers with Spearman´s rho of >0.5 (P < 0.05; **Table 6**)  Correlations between cytokine and CFU levels for respective infectionIL-1αIL-1βIL-2IL-3IL-4IL-5IL-6IL-9IL-10IL-12(p40)IL-12(p70)IL-13IL-17EotaxinG-CSFGM-CSFIFN-γKCMCP-1MIP-1αMIP-1βRANTESTNF
Genes (13): CALCA, IL6, TNF, IL3, IL5, IL9, IL10, IL4, CCL2, IL17A, CCL5, IL13, IL2
